Source: Rummagene, which extracts columns of genes from supplementary tables. Genes are given as human symbols even where the study used another organism, and not in the table's order.

Genes (6): PDRG1 RPL32 MAP3K14 HPRT1 GADD45B GAPDH
Column: pbio.3001097.s009.xlsx-S5B_Fig-Unnamed_3
Caption: t test for I, K, L. The underlying numerical data can be found in **S1 Data**  Raw experimental data of Figs 1–4 and S1, S2 and S5–S7.(XLSX)  Click here for additional data file

Paper: PMC7888593
